Source: Rummagene, which extracts columns of genes from supplementary tables. Genes are given as human symbols even where the study used another organism, and not in the table's order.

Genes (6): TSC1, PCM1, DCDC2, DNAAF4, AHI1, PCNT
Column: genes-08-00048.nxml--Protein
Caption: cilia may be involved in neurodevelopmental pathogenesis, and in many cases, influence visceral asymmetry (**Table 1**)  Ciliary protein functions, involved in visceral asymmetry and neurodevelopmental pathogenesisDisc1PCM-1PCNTAHI1TSC1DCDC2DYX1C1

Paper: PMC5333037
